Source: Rummagene, which extracts columns of genes from supplementary tables. Genes are given as human symbols even where the study used another organism, and not in the table's order.

Genes (10): ATP6AP2, CCL21, COTL1, GREM1, JCHAIN, MMP2, MMP9, PKD1, SOX6, TGFB1
Column: mmc1.pdf-4-Unnamed_0; mmc1.pdf-5-Unnamed_0

Genes (15): ADIPOQ, APOC1, COTL1, CST7, DENND1C, FABP4, FLT4, GREM1, MYO1G, PKD1, PLIN1, PYHIN1, RSPO3, TGFB1, TLR9
Column: mmc1.pdf-6-GREX

Genes (16): ADIPOQ, APOC1, COTL1, CST7, DENND1C, FABP4, FLT4, GREM1, MYO1G, PKD1, PLIN1, PYHIN1, RSPO3, SOX6, TGFB1, TLR9
Column: mmc1.pdf-7-GREX

Genes (53): ABCC1, ACTN1, ADIPOQ, ANO1, ARHGAP1, ARHGAP35, ARPC4, ATN1, C6, CARTPT, CCL21, CLU, COMP, COTL1, CSF3R, CSPG4, CST7, FABP4, FBLIM1, FLNA, FLT4, GAREM1, GREM1, H4C5, HSPG2, IL7R, KCNIP2, KCNK6, LTBP4, MAN2B2, MFGE8, MYH9, PDE7B, PHC1, PKD1, PLIN1, PPBP, RAMP1, RNF4, RSPO1, RSPO3, RUSC2, SLC38A12, SLC43A1, SOX6, ST3GAL6, STAMBPL1, SYNPO, TET1, TLN1, TNS1, USP20, WFS1
Column: mmc2.xlsx-Sheet1-Supplemental_Table_3_RNA_Sequence_data

Paper: PMC11388018
